Paper: PMC10683124
Gene lists read by software from the paper's tables and supplementary files (Rummagene). Names were converted to human gene symbols, whatever the organism studied; row order is not kept.

Column: 12920_2023_Article_1718.nxml--Symbol
Caption: CKD-PEW for which expression profile data were obtained included: CRP, IL6, TNF, IL1B, CXCL8, IL1**2**  Differential expression of PEW-related genesCRPIL6TNFIL1BIL12BIL12AIL18IL1AIL4IL10TGFB2TGFB1TGFB3ADIPOQNAM PTRETNRETNLBLEPCD163ICAM 1VCAM 1SELENFKB 1NFKB 2CXC L 8
Genes (19): ADIPOQ, CD163, CRP, IL10, IL12A, IL12B, IL18, IL1A, IL1B, IL4, IL6, LEP, RETN, RETNLB, SELE, TGFB1, TGFB2, TGFB3, TNF
